Paper: PMC12165829
Source: Rummagene, which extracts columns of genes from supplementary tables. Genes are given as human symbols even where the study used another organism, and not in the table's order.

Column: bbaf275.nxml-Table_3-Bioinformatics-analysis
Genes (22): AKAP12, AKIP1, BID, CCR6, CDPF1, CLK4, DCTN2, HS1BP3, ICOS, IFI27, IGFL1, INPP5D, KLK11, PAPPA, PEX10, PHF20L1, SLAMF1, SPON1, TIMM10B, UGGT2, ZFAND1, ZNF396

Column: bbaf275.nxml-Table_3-Deep_learning_algorithm
Genes (26): AGTPBP1, AICDA, AKT3, ALG12, AMOTL2, ANKRD6, BAG6, BEST1, BTG2, CISH, FER, GBP1, GCDH, ICAM1, INHBE, MYH8, NDUFAF7, NHERF1, PEX1, PEX10, PGF, PLK2, RARA, REG1A, SLC25A4, SLC6A5
